Paper: PMC11954873
Source: Rummagene, which extracts columns of genes from supplementary tables. Genes are given as human symbols even where the study used another organism, and not in the table's order.

Column: 42003_2025_7871_MOESM1_ESM.pdf-3-Unnamed_1
Genes (15): BMP7, CDH2, CDH3, COL1A2, COL5A1, ID1, LYN, MUC4, PBX1, PHF6, PTPN11, SHC1, SYT17, THEM4, XRCC4

Column: 42003_2025_7871_MOESM1_ESM.pdf-4-Unnamed_1
Genes (24): B2M, BAD, C6, CCND2, CD36, CD9, CDH1, CTSL, DUSP10, GAS1, GNG7, HDAC5, IFI6, KRT19, MAF, NFKB2, PDZK1IP1, PNOC, PRKAR1B, SIGIRR, TRAF3, U2AF1, UBC, WNT5B

Column: 42003_2025_7871_MOESM1_ESM.pdf-5-Unnamed_1
Genes (13): ATF2, ATOX1, COL1A2, CYFIP2, ESR1, IL15RA, LGR5, MLLT3, NOTCH2, PAX8, PLCB1, POU5F1, SF3B1

Column: 42003_2025_7871_MOESM1_ESM.pdf-6-Unnamed_1
Genes (7): CDH1, GPC4, IFI6, KRT19, PPP2R2B, RORC, TIAM1

Column: 42003_2025_7871_MOESM5_ESM.xlsx-All_marker_Cil_vs_Sec-Marker_name
Genes (1015): A2M, ABCF1, ABL1, ACSF3, ACTA2, ACTB, ACTR3B, ACVR1B, ACVR2A, ACY1, ADGRE5, ADH6, AFDN, AKAP1, AKT1, AKT2, AKT3, ALCAM, ALDOA, ALKBH2, ALKBH3, AMER1, AMH, ANKRD28, ANP32B, ANXA1, APC, APH1B, API5, APOA1, APOA2, APOC2, APOC3, APOL6, APP, AR, ARID1A, ARID1B, ARID2, ARMH3, ARNT, ARNT2, ASL, ASNS, ASPNAT, ASXL1, ATF1, ATF2, ATF3, ATG10, ATG12, ATG16L1, ATG5, ATG7, ATM, ATOX1, ATP11C, ATP2A2, ATP5F1D, ATP5ME, ATR, ATRX, AXIN1, AXIN2, AXL, B2M, BAD, BAG1, BAGE, BAIAP3, BAP1, BAX, BBC3, BBS1, BCAT1, BCL10, BCL2, BCL2L1, BCL6, BCOR, BID, BIRC3, BLVRA, BMI1, BMP4, BMP5, BMP7, BMP8A, BMPR1B, BNIP3, BNIP3L, BRAF, BRCA1, BRCA2, BRD2, BRD3, BRD4, BRD7, BST2, C1QA, C1QB, C1QBP, C1R, C1S, C3, C4B, C4BPA, C5AR1, C6, C7, C8G, CACNA1D, CACNA1H, CACNA2D1, CACNB3, CACNG4, CACNG6, CALML3, CAPN2, CARD11, CASP1, CASP10, CASP12, CASP3, CASP7, CASP8, CASP9, CBL, CBLC, CCL15, CCL18, CCL2, CCL4, CCL5, CCNA1, CCNB1, CCND1, CCND2, CCND3, CCNO, CD14, CD163, CD164, CD200, CD209, CD22, CD24, CD276, CD34, CD36, CD38, CD4, CD40, CD44, CD46, CD47, CD53, CD55, CD58, CD59, CD63, CD68, CD74, CD81, CD83, CD9, CD99, CDC14A, CDC14B, CDC25B, CDH1, CDH11, CDH2, CDH3, CDK2, CDK4, CDK6, CDKN1A, CDKN1B, CDKN1C, CEBPA, CEBPB, CES3, CFB, CFI, CHUK, CIC, CKLF, CLCF1, CLEC4E, CLU, CMTM4, CMTM6, CNOT2, COL1A1, COL1A2, COL27A1, COL3A1, COL4A5, COL5A1, COL6A3, COX4I1, COX5B, COX6A1, COX6B1, COXFA4L2, CPSF7, CRABP2, CREB1, CREB3L4, CREB5, CREBBP, CSF1, CSF1R, CSF2RB, CSF3R, CT45A1, CTNNB1, CTSH, CTSL, CTSS, CTSW, CUL1, CX3CR1, CXADR, CXCL1, CXCL12, CXCL16, CXCL2, CXCR4, CXXC4, CXXC5, CYBB, CYFIP2, CYLD, DAB2, DACH2, DAXX, DDB2, DDIT3, DDIT4, DEFB1, DEPTOR, DGLUCY, DIPK2B, DLL1, DNAJC14, DNMT1, DNMT3A, DOCK9, DPP4, DSP, DTX3, DTX3L, DTX4, DUOX1, DUSP1, DUSP10, DUSP2, DUSP5, DUSP6, DUSP8, E2F1, E2F3, E2F4, E2F5, ECSIT, EDN1, EFNA1, EFNA5, EGFR, EGR1, EHHADH, EIF2AK2, EIF2B4, EIF4EBP1, EIF5AL1, ELK1, ELMO1, ELOB, ENDOG, ENG, ENO1, EP300, EPCAM, EPHA2, EPM2AIP1, EPOR, ERBB2, ERCC2, ERCC3, ERCC6, ERO1A, ESR1, ETS2, EWSR1, EYA1, F2RL1, FADD, FANCB, FANCF, FANCG, FANCL, FAS, FBXW7, FCER1G, FCGR1A, FCGRT, FEZ1, FGF10, FGF14, FGF2, FGFR1, FGFR2, FH, FLNA, FLNB, FOS, FOSL1, FOXA1, FOXA2, FOXJ1, FOXO4, FSTL3, FUBP1, FUT8, FYN, FZD1, FZD2, FZD3, FZD4, FZD6, FZD7, FZD8, G6PD, GABPA, GADD45A, GADD45B, GADD45G, GAS1, GATA1, GATA2, GBP4, GDF15, GIMAP6, GLI1, GLI3, GLS, GLUD1, GNA11, GNAQ, GNAS, GNG12, GNG7, GOT1, GOT2, GPC4, GPI, GPT, GPX1, GPX4, GRB2, GRB7, GRIN2A, GSK3B, GTF2H3, GTF3C1, GUSB, H2AX, H3-3A, H3-5, H3C10, H3C8, HACD2, HAMP, HAVCR2, HDAC1, HDAC10, HDAC11, HDAC2, HDAC3, HDAC4, HDAC5, HDAC6, HELLS, HERC6, HES1, HIF1A, HK1, HK2, HLA-A, HLA-B, HLA-C, HLA-DMA, HLA-DMB, HLA-DOA, HLA-DPA1, HLA-DQA1, HLA-DQB1, HLA-DRA, HLA-DRB3, HLA-DRB4, HLA-E, HLA-F, HLA-G, HMGA1, HMGA2, HMGB1, HMGN5, HNF1A, HPRT1, HRAS, HSD17B8, HSP90B1, HSPA1A, HSPA2, HSPA6, HSPB1, ICAM2, ICAM3, ICOSLG, ID1, ID2, ID4, IDH1, IDH2, IER3, IFI16, IFI27, IFI35, IFI6, IFIH1, IFIT3, IFITM1, IFITM2, IFNA1, IFNAR1, IFNAR2, IFNGR1, IFNGR2, IFNL2, IFT70A, IGF1R, IGF2R, IGLL1, IKBKB, IKBKG, IL11RA, IL12RB1, IL13RA1, IL15RA, IL17RA, IL1R1, IL1RAP, IL20RA, IL21R, IL32, IL36R, IL4R, IL5RA, IL6R, IL6ST, ILF3, INHBB, INPP5D, IRAK1, IRAK4, IRF1, IRF2, IRF3, IRF7, IRF8, IRF9, IRS1, ITCH, ITGA2, ITGA3, ITGA6, ITGAV, ITGAX, ITGB1, ITGB2, ITGB4, ITGB8, ITPK1, JADE1, JAG1, JAG2, JAK1, JAK2, JUN, JUNB, JUP, KAT2B, KDM5C, KDM6A, KEAP1, KLF4, KMT2C, KMT2D, KRAS, KRT10, KRT14, KRT17, KRT18, KRT19, KRT5, KRT7, KYAT1, L1CAM, LAIR2, LAMA3, LAMA5, LAMB3, LAMC2, LAMP1, LAMP2, LAT, LCN2, LDHB, LEF1, LGALS3, LGALS9, LGR5, LIF, LILRA1, LILRB1, LILRB2, LILRB4, LRP1, LRP5, LRP6, LTBP1, LTBR, LY6E, LY86, LYN, LYZ, MAD2L2, MAF, MAGEA12, MAGEA4, MAGEC1, MAML2, MAP2K1, MAP2K2, MAP2K4, MAP2K6, MAP3K1, MAP3K12, MAP3K13, MAP3K14, MAP3K20, MAP3K5, MAP3K7, MAP3K8, MAPK1, MAPK10, MAPK14, MAPK3, MAPK8, MAPK9, MAPKAPK2, MASP2, MAVS, MBNL1, MBNL3, MCAM, MCAT, MCL1, MCM2, MCM4, MCM5, MCM7, MDC1, MDM2, MDM4, ME2, MECOM, MED12, MEN1, MFGE8, MFNG, MGMT, MIA, MIB1, MICA, MIF, MLF1, MLH1, MLLT3, MLPH, MMP7, MNAT1, MR1, MRE11, MRM2, MRPL19, MSH2, MSH6, MSRB2, MTF1, MTF2, MTOR, MUC1, MUC4, MX1, MXI1, MYB, MYC, MYCT1, MYD88, NANOG, NASP, NBN, NCOR1, NCOR2, NDC1, NDUFA1, NDUFA11, NDUFA12, NDUFA13, NDUFA2, NDUFA3, NDUFA6, NDUFA7, NDUFB1, NDUFB10, NDUFB11, NDUFB4, NDUFB7, NDUFB8, NDUFS7, NDUFS8, NECTIN1, NECTIN2, NEIL1, NF1, NF2, NFAM1, NFATC3, NFATC4, NFE2L2, NFIL3, NFKB1, NFKB2, NFKBIA, NFKBIZ, NOD1, NOS3, NOTCH1, NOTCH2, NOTCH3, NPM1, NR3C1, NR4A1, NRAS, NRDE2, NRP1, NSD1, NSD2, NSD3, NTHL1, NUMBL, NUP107, NUPR1, OAS2, OAS3, OAT, OAZ1, OPN3, P4HA1, P4HA2, PAK3, PALMD, PARP12, PARP4, PARP9, PAX8, PBRM1, PBX1, PBX3, PCK2, PCNA, PDCD1, PDGFA, PDGFB, PDGFC, PDGFRA, PDGFRB, PDK1, PDZK1IP1, PEBP1, PFKFB3, PFKM, PGF, PGM2, PGPEP1, PGR, PHF6, PHGDH, PIAS4, PIK3CA, PIK3CB, PIK3R1, PIK3R2, PIM1, PKM, PKP3, PLA1A, PLA2G10, PLA2G4A, PLA2G6, PLAT, PLCB1, PLCB4, PLCE1, PLOD2, PMAIP1, PML, PMS2, PNMA1, PNOC, POLB, POLD4, POLR1B, POLR1G, POLR2A, POLR2D, POLR2H, POLR2J, POU2AF1, POU5F1, PPARGC1B, PPL, PPP2CB, PPP2R1A, PPP2R2B, PPP2R2C, PPP2R3A, PPP3CA, PPP3CB, PPP3CC, PPP3R1, PRDX5, PRKAA2, PRKACA, PRKACB, PRKAR1B, PRKAR2A, PRKCA, PRKCD, PRKDC, PRKX, PRUNE1, PSAT1, PSEN1, PSEN2, PSMB10, PSMB2, PSMB5, PSMB7, PSMB8, PSMB9, PSMC4, PSMD7, PSPH, PTCH1, PTCRA, PTEN, PTGS2, PTPN11, PTTG2, PUM1, PURA, PVR, PVRIG, PYCARD, PYCR2, PYCR3, RAB7A, RAC1, RAC2, RAC3, RAD21, RAD50, RAD51C, RAD52, RAF1, RANBP2, RASA4, RASAL1, RASGRP1, RB1, RBL2, RBX1, REL, RELA, RELB, REPS1, RFC3, RFC4, RGMB, RHOA, RHOB, RICTOR, RIGI, RIMKLB, RIN1, RIPK1, RNF43, RNLS, ROCK1, RORA, RORC, RPL23, RPL7A, RPLP0, RPS27A, RPS6, RPS6KA5, RPS6KA6, RPS6KB1, RPTOR, RRAD, RRAS2, RRM2, RSAD2, RUNX1, RUNX1T1, RYBP, SAMD9, SBNO2, SDHA, SELENOK, SERINC1, SERINC2, SERINC3, SERINC5, SERPINA1, SERPING1, SERPINH1, SETBP1, SETD2, SF3A1, SF3B1, SFN, SFRP1, SFRP4, SFXN1, SGK1, SGK2, SH2B2, SHC1, SHC2, SIGIRR, SIN3A, SIRPA, SKP2, SLC16A1, SLC16A2, SLC1A5, SLC25A1, SLC2A1, SLC39A6, SMAD2, SMAD3, SMAD4, SMAD5, SMAP1, SMARCA4, SMARCB1, SMC1A, SMC3, SMO, SOCS3, SOD1, SOD2, SOS1, SOS2, SOST, SOX17, SOX2, SOX9, SP1, SPA17, SPANXB1, SPIB, SPOP, SPRED1, SPRY1, SPRY2, SRD5A2, SREBF1, SRP54, SRR, SRSF2, SSX1, SSX4, ST6GAL1, STAG2, STAT1, STAT2, STAT3, STAT5B, STAT6, STC1, STING1, STK11, STK11IP, SUV39H2, SYK, SYT17, TAB1, TACSTD2, TAF3, TANK, TAP1, TAP2, TAPBP, TAPBPL, TBC1D10B, TBK1, TBL1XR1, TBP, TCF3, TCF7, TCL1B, TECR, TET2, TFDP1, TFE3, TFEB, TFRC, TGFB2, TGFBR1, TGFBR2, THBS1, THEM4, THY1, TIAM1, TIE1, TIRAP, TLK2, TLR3, TLR5, TMEM45B, TMPRSS2, TMUB2, TNF, TNFAIP3, TNFRSF10A, TNFRSF10B, TNFRSF10C, TNFRSF12A, TNFRSF13B, TNFRSF14, TNFRSF1A, TNFRSF1B, TNFRSF25, TNFSF10, TNFSF12, TNFSF13, TNKS, TOLLIP, TP53, TP73, TPI1, TPM1, TPM4, TPR, TRAF2, TRAF3, TRAF6, TRAF7, TRIM21, TSC1, TUBB, TWF1, TXK, TXN2, TXNIP, TYK2, TYMP, U2AF1, UBA7, UBB, UBC, UBE2C, ULBP2, UQCR10, UQCR11, UQCRQ, VEGFA, VEGFB, VEGFC, VHL, VSIR, VTCN1, WEE1, WIPF1, WNT10A, WNT3, WNT5B, WRN, WT1, XCR1, XPA, XRCC4, YTHDF2, ZBTB16, ZBTB20, ZC3H12A, ZEB2, ZNF205

Column: 42003_2025_7871_MOESM5_ESM.xlsx-0_5cutoff_sig_marker_Cil_vs_Sec-Marker_name
Genes (41): ADGRE5, BAIAP3, C5AR1, C6, CACNB3, CACNG6, CD22, CD24, CDC14A, CTSS, DUOX1, FOS, FOXJ1, HLA-DRA, HLA-DRB4, HSPB1, ID4, IGF1R, IL1R1, IL5RA, KRT7, LAMA5, LAMC2, LGR5, MAPK10, MLF1, MMP7, MYB, MYC, P4HA1, PAX8, PRDX5, PRKX, SFRP4, SPA17, SRD5A2, STING1, TCF7, TP73, TYMP, UBC

Column: 42003_2025_7871_MOESM5_ESM.xlsx-1cutoff_sig_marker_Cil_vs_Sec-Marker_name
Genes (6): BAIAP3, C6, DUOX1, FOXJ1, TCF7, TYMP
